Source: Rummagene, which extracts columns of genes from supplementary tables. Genes are given as human symbols even where the study used another organism, and not in the table's order.

Genes (35): ACE, AUTS2, BACH2, CACNA1C, CACNB2, CHRNA5, CTNNB1, DRD4, ESR1, FGA, FTO, GLIS3, GLT6D1, GNG11, HLA-G, HMGCR, HTR1B, IL18, IL1B, MACO1, MGAM, NAT2, NECTIN2, PRDM16, PRDM8, SCN5A, SIX1, STARD3, SULT1C4, TCF7L2, TENM3, TGFBR2, TIMD4, TMPRSS6, ZNF365
Column: 41598_2024_Article_84160.nxml-Table_2-Gene

Genes (6): CACNA1C, FGA, HLA-G, HTR1B, IL1B, TIMD4
Column: 41598_2024_84160_MOESM1_ESM.docx-0-Gene

Paper: PMC11697386
